Paper: PMC13551303
Gene lists read by software from the paper's tables and supplementary files (Rummagene). Names were converted to human gene symbols, whatever the organism studied; row order is not kept.

Column: v1.xml-TABLE_2-Subgroup
Genes (16): APC CHEK2 CTNNB1 DDX3X ELP1 EPHB2 KMT2D MBD4 PMS2 PTCH1 SHH SMARCA4 SON SUFU TERT TP53
